Source: Rummagene, which extracts columns of genes from supplementary tables. Genes are given as human symbols even where the study used another organism, and not in the table's order.

Genes (97): ABLIM2, ACAP3, ADAM11, AFF3, AK5, ANKRD33B, APBA2, ARAP1, B4GALNT3, BCL11B, BRINP1, C2, CACNA1B, CACNA1E, CACNG3, CALN1, CAMK1D, CAMK2A, CELF2, CELF4, CERS4, CHD5, CLMP, CLSTN2, CMIP, COL25A1, CRACDL, CSMD1, DGKZ, DLGAP2, DNM1, FAT3, FRMD4A, GABBR2, GALNT17, GALNT18, GALNT9, GRIA3, GSE1, HSPA12A, IQSEC1, JPH3, KCND3, KCNMA1, KCNN2, KCNQ2, KDM4B, KIAA0930, KSR2, LARGE1, LDLRAD4, LRFN2, LRRN2, MAN1A1, MAST3, MCTP1, MYH9, MYRIP, NCOR2, NETO1, NTM, OPCML, PDE1A, PEX5L, PGBD5, PHACTR1, PKD1, PLXNA4, PPP2R2C, PRKAG2, PRKAR1B, PRKCB, PTGER3, PTK2B, PTPRN2, PTPRS, RAP1GAP2, RBFOX3, ROBO2, RPS6KA2, RTN4RL1, SCHIP1, SH3RF3, SHANK2, SLC12A3, SLC6A7, SLC8A1, SLIT1, SLIT3, SRRM3, SSBP3, STAC, SV2B, SYN3, SYNDIG1, WDR86, XYLT1
Column: 41421_2022_506_MOESM3_ESM.xlsx-Macaque_signature_genes-Unnamed_3
Caption: cell types in the human, macaque, and mouse amygdala, respectively (Fig. 1e–g; Supplementary Fig. **S2**)  Supplementary Table S2

Genes (100): AFF3, ANKFN1, ANO3, ARHGAP15, ATP8B4, ATRNL1, B4GALNT3, BEND5, BMPER, C3, CACNA1C, CAMK1D, CAMK2A, CCDC3, CELF2, CELF4, CLSTN2, CNIH3, CNTN3, CNTN4, CNTN6, CNTNAP2, CNTNAP5, CPNE4, CRACDL, CUX2, DCLK1, DOK6, DPYD, DSCAM, ERC2, F13A1, FBN2, FHOD3, FSTL4, GABBR2, GALNT17, GFRA1, GLRA2, GRIK1, GRM1, GRM7, GUCY1A1, GULP1, HECW1, HS3ST2, HTR2C, ITGA9, KALRN, KCNB2, KCNH1, KCNH7, KCNIP4, KCTD16, KHDRBS2, LARGE1, LCORL, LDB2, LHFPL6, LRFN5, MEF2C, MEIS3, MICAL2, NALF1, NCALD, NEGR1, NKAIN2, NKAIN3, NRCAM, NRXN3, OLFM3, PBX1, PHACTR1, PKNOX2, PRR16, R3HDM1, RASGEF1C, RBFOX1, RGS6, RYR2, SAMD5, SATB1, SGCD, SH3GL2, SIDT1, SLC24A4, SLC39A11, SORBS2, SPHKAP, ST6GAL2, STXBP5L, SYN2, TAFA1, TMEFF2, TNR, TRHDE, TRPC5, TRPM3, TSHZ2, UNC13C
Column: 41421_2022_506_MOESM3_ESM.xlsx-Macaque_signature_genes-Unnamed_4
Caption: cell types in the human, macaque, and mouse amygdala, respectively (Fig. 1e–g; Supplementary Fig. **S2**)  Supplementary Table S2

Genes (99): ABLIM2, ACTN1, AFF3, AGAP1, AGBL1, AGGF1, AK5, ANO3, AP2A2, ARAP1, ARF3, ARHGAP26, ARHGAP6, ATP2B4, AUTS2, B4GALNT3, BAIAP2, C4A, CA10, CACNA1B, CACNA1C, CACNA1D, CACNA1E, CACNA2D1, CACNB2, CALN1, CAMK1D, CAMK2A, CAMK2D, CCBE1, CDH12, CDH22, CHD5, COL25A1, COL4A2, CRHR1, CSMD1, CSMD2, DGKG, DLGAP2, DPP6, DPYD, DTNB, ERC2, FHOD3, GALNT18, GSG1L, HSPA12A, KALRN, KCND3, KCNMA1, KCNN3, KSR2, LAMA3, LMO1, LRFN2, MATN2, MED27, MEGF11, MOXD1, NELL1, NKAIN3, NPTXR, NTM, NTRK3, OTOF, PCSK2, PDE1A, PDZD2, PPFIA2, PPP2R2C, PTK2B, PTPRN2, RAPGEF4, RASGEF1A, RBFOX1, RBFOX3, ROBO2, RTN4RL1, RYR2, SEZ6L, SH3BP4, SHISA9, SLC7A14, SLC8A1, SLIT1, SLIT3, SORBS2, SPOCK1, ST6GALNAC5, SV2B, SYN3, TAFA1, TENM4, TMEM120B, TMEM178B, TMOD1, VSTM2L, ZFPM2
Column: 41421_2022_506_MOESM3_ESM.xlsx-Macaque_signature_genes-Unnamed_5
Caption: cell types in the human, macaque, and mouse amygdala, respectively (Fig. 1e–g; Supplementary Fig. **S2**)  Supplementary Table S2

Genes (98): AFAP1L2, AGAP1, ASIC2, ASTN2, BCAN, BCAS1, BRINP3, C5, CA10, CA8, CABLES1, CASK, CCDC50, CHD7, CHST11, CHST9, COL11A1, COL9A1, CSMD1, DISC1, DOCK1, DPP6, DSCAM, EPN2, FCHSD2, GPM6A, GRID2, GRIK4, HIP1, HS6ST3, ITPR2, KAT2B, KAZN, KCND2, KCNIP1, KHDRBS3, KIF13A, KLF12, LDLRAD3, LHFPL3, LRP1B, LUZP2, MAML2, MAP3K1, MEGF11, MMP16, MPPED2, MYT1, NCALD, NLGN1, NLGN4Y, NOVA1, NPAS3, NRXN1, NTN1, NTNG1, NXPH1, OPCML, OPHN1, PCDH15, PCDH9, PDGFRA, PEAK1, PHACTR3, PID1, PLD5, PRKCA, PTPRT, PTPRZ1, QKI, REV3L, RIN2, SCD5, SEMA5A, SEZ6L, SGK1, SH3D19, SHC3, SLC22A3, SLC35F1, SMOC1, SOX6, ST6GAL1, STK32A, SULF2, TMEM132C, TNK2, TNR, TNS3, UST, VCAN, WSCD1, XYLT1, ZBTB20, ZCCHC24, ZEB1, ZNF462, ZSWIM6
Column: 41421_2022_506_MOESM3_ESM.xlsx-Macaque_signature_genes-Unnamed_6
Caption: cell types in the human, macaque, and mouse amygdala, respectively (Fig. 1e–g; Supplementary Fig. **S2**)  Supplementary Table S2

Genes (100): ACTN1, ADCY1, AFF3, AGBL1, ANKFN1, ANO3, ARHGAP32, ATRNL1, C6, CACNA1C, CACNA2D1, CADM2, CAMK1D, CAMK2A, CAMK4, CCBE1, CCDC3, CELF2, CLSTN2, CNTN5, COL26A1, CRACDL, CSGALNACT1, CSMD1, CTNNA2, DACH1, DCLK1, DGKI, DLGAP2, DPYD, EPB41L4B, ERC2, F13A1, FHOD3, FSTL4, GABBR2, GALNT17, GRIK2, GRIN2A, GRM1, GSG1L, GUCY1A1, HECW1, HS6ST3, ITGA9, ITPR1, KALRN, KCNB2, KCNH7, KCNIP4, KCNJ6, KCNMA1, KCTD16, KIRREL3, LDB2, LRRTM4, MEF2C, MGAT5B, MICAL2, MYO5C, NALF1, NCALD, NEDD4L, NEGR1, NKAIN3, NLK, NPTXR, NRXN3, NWD2, OLFM3, OSBPL10, PBX1, PCDH7, PDZD2, PHACTR1, PPFIA4, PPP3CA, PRR16, RAPGEF5, RBFOX1, RBFOX3, RGS6, RYR2, SGCD, SLC24A4, SLC35F3, SLIT3, SMAD3, SORBS2, SPHKAP, STXBP5L, SYN3, TAFA1, TENM2, TENM4, TMOD1, TNR, TRPM3, UNC13C, ZBTB7C
Column: 41421_2022_506_MOESM3_ESM.xlsx-Macaque_signature_genes-Unnamed_7
Caption: cell types in the human, macaque, and mouse amygdala, respectively (Fig. 1e–g; Supplementary Fig. **S2**)  Supplementary Table S2

Genes (98): ABCA8, ABTB2, ANLN, ARHGAP23, BCAS1, C7, CD22, CDK19, CHD7, CLASP2, CNTN2, CTNNA3, DAAM2, DCC, DIP2B, DLC1, DLG1, DNM3, DOCK10, DOCK5, DPYSL5, EDIL3, ELMO1, ENPP2, EPB41L2, ERBIN, EXOC6B, FA2H, FGFR2, FMNL2, FNBP1, FOLH1, FRMD4B, FRMD5, FRYL, GAB1, GAB2, GNG7, HIP1, HIPK2, IL1RAPL1, ITGA2, KIF13B, KIF1B, LANCL1, MAGI2, MAN2A1, MAP4K4, MAP7, MBP, MOG, MSANTD3-TMEFF1, MVB12B, PCDH9, PDE4B, PDE8A, PHLPP1, PIP4K2A, PLCL1, PLEKHH1, PLP1, PPP1R16B, PTPRD, PTPRK, QDPR, QKI, RALYL, RASGRP3, RFFL, RNF220, RTN4, SAMD12, SEPTIN7, SH3GL3, SH3TC2, SHROOM4, SHTN1, SIK3, SLAIN1, SLC24A2, SLC25A13, SLC44A1, SLC5A11, SNX29, SPOCK3, ST18, ST6GALNAC3, TCF12, TF, TMC7, TMTC2, TTLL7, TTYH2, USP54, WWOX, ZDHHC14, ZDHHC20, ZEB2
Column: 41421_2022_506_MOESM3_ESM.xlsx-Macaque_signature_genes-Unnamed_8
Caption: cell types in the human, macaque, and mouse amygdala, respectively (Fig. 1e–g; Supplementary Fig. **S2**)  Supplementary Table S2

Genes (99): ADGRB3, ANKFN1, ARPP21, BEND5, BICC1, BMPER, CA10, CABP1, CACNB4, CADM2, CCDC3, CDH2, CHN2, CLSTN2, CNIH3, CNTN3, CNTNAP2, CNTNAP5, COBLL1, COL12A1, CPNE4, CRACDL, CUX2, DPY19L1, DSCAM, EPHA3, FAT3, FRAS1, FRMD3, FSTL4, GRM7, GULP1, HECW1, HS3ST2, HS3ST4, HS6ST3, HTR2C, ITGA9, KALRN, KCNB2, KCND2, KCNH1, KCNH5, KCNH7, KCNIP4, KHDRBS2, KLHL29, LDB2, LHFPL6, LNX1, LRFN5, MEF2C, MGLL, MICAL2, MPP7, MYO5C, NAALAD2, NCALD, NEGR1, NRG3, NRXN3, NTNG1, NUAK1, OLFM3, OSBPL10, PARM1, PBX1, PDZRN3, PKNOX2, PLCH1, PLXNA2, PTPRG, R3HDM1, RASGEF1C, RBFOX1, RBFOX3, RGS6, RORB, RUNX2, RYR2, SATB1, SDCCAG8, SGCD, SLC24A4, SLC38A11, SNTG2, SORBS2, SPHKAP, ST6GAL2, TAFA1, TENM4, TRHDE, TRPC5, TRPM3, TSHZ2, UNC13C, USP43, VAV3, WTIP
Column: 41421_2022_506_MOESM3_ESM.xlsx-Macaque_signature_genes-Unnamed_9
Caption: cell types in the human, macaque, and mouse amygdala, respectively (Fig. 1e–g; Supplementary Fig. **S2**)  Supplementary Table S2

Genes (96): ABLIM2, ABR, ACTN1, AFF3, AGAP1, AGBL1, ARAP1, ARF3, ARHGAP26, ATP2B4, AUTS2, B4GALNT3, BAIAP2, C9, CACNA1B, CACNA1C, CACNA1E, CACNA2D1, CACNG3, CADM1, CALN1, CAMK1D, CAMK2A, CCBE1, CDH13, CDH18, CELF2, CELF4, CHD5, CRACDL, CSMD2, DLGAP2, DNM1, ENTREP2, EPB41L4B, FHOD3, GALNT17, HECW1, HIVEP3, HPCAL1, HSPA12A, KALRN, KCNMA1, KCNN3, KSR2, LDB2, LDLRAD4, LTBP4, MAN1C1, MAST3, MATN2, MEGF11, MEIS3, NALF1, NPTXR, NTRK3, OPRM1, OTOF, OTUD7A, PDE1A, PDE1C, PDZD2, PGBD5, PITPNM2, PPP2R2C, PRKAG2, PRKX, PTK2B, PTPRN2, RAP1GAP, RAP1GAP2, RASGEF1A, RBFOX1, RBFOX3, RFX3, RHBDL3, ROBO2, RYR2, RYR3, SCHIP1, SGCD, SGSM1, SHANK2, SHISA9, SLC24A4, SLC8A1, SLIT3, SSBP3, ST6GALNAC5, SYT5, TAFA1, TENM2, TENM4, VSTM2L, ZBTB7C, ZNF831
Column: 41421_2022_506_MOESM3_ESM.xlsx-Macaque_signature_genes-Unnamed_10
Caption: cell types in the human, macaque, and mouse amygdala, respectively (Fig. 1e–g; Supplementary Fig. **S2**)  Supplementary Table S2

Genes (101): ADARB2, ALK, ASIC2, ATG7, ATP8A2, BMP6, BRINP2, C12orf57, CACNB2, CCDC85A, CCSER1, CDH13, CDH4, CHRM3, CHSY3, CNTN5, CRACD, CTNNA2, DAB1, DENND2B, DPP10, DPP6, EGFR, ERBB4, EXT1, EYA4, FBXL7, FGF12, FGF13, FGF14, FMN1, FSTL5, GABRB2, GAD2, GRIA4, GRIK1, GRIK2, GRIN2A, GRIN3A, GRIP1, GRIP2, GRK3, GRM5, GRM8, HDAC9, HRH1, HS3ST5, IGSF11, IL1RAPL1, KAZN, KCNAB1, KCNC2, KCNIP1, KCNQ3, KCNQ5, KIT, LRRTM3, MACROD2, MPPED1, MTUS2, MYRIP, NXPH1, NYAP2, PDE10A, PID1, PIP5K1B, PKNOX2, PPFIBP1, PRSS55, PTCHD4, PTPRM, PTPRT, RAB3C, RBMS3, RGS12, RGS7, RIMBP2, RIMS2, RNF150, RPH3A, SAMD12, SEMA6A, SGCZ, SGK1, SH3RF3, SLC35F1, SLC6A1, SYN2, TIAM2, TMEM132B, TMEM132D, TOX2, TOX3, TPD52L1, UBASH3B, UNC13C, XKR4, ZBTB16, ZMAT4, ZNF385B, ZNF536
Column: 41421_2022_506_MOESM3_ESM.xlsx-Macaque_signature_genes-Unnamed_11
Caption: cell types in the human, macaque, and mouse amygdala, respectively (Fig. 1e–g; Supplementary Fig. **S2**)  Supplementary Table S2

Genes (97): ABLIM2, ADAMTS2, AFF3, AK5, APBA2, ARPP21, ASTN2, ATP8B1, B4GALNT3, BEND5, BRINP1, CACNA1A, CACNA1B, CACNA1E, CACNG3, CADPS2, CALN1, CDH8, CDK14, CELF2, CELF4, CHN2, CLMP, CLSTN2, CNIH3, CNTN3, DCC, DGKZ, DLGAP2, DOK6, DPP10, ENTREP2, FAT3, FRMD4A, GALNT17, GALNT18, GALNT9, GRIA3, HIP1R, HSPA12A, IL12RB2, IQSEC1, KCNIP3, KCNMA1, KCNN2, KCNQ2, KCNQ3, KCNQ5, KIF26B, KLHL29, LARGE1, LDLRAD4, LMO4, LRRN2, MYT1L, NETO1, NKD2, OPCML, PDE4A, PEX5L, PGBD5, PHACTR1, PLCB1, PLXNA4, PPP2R2C, PRKAG2, PRKCB, PRKCE, PTPRG, PTPRN2, PTPRR, PTPRS, RAB11FIP4, RAP1GAP, RAP1GAP2, RASGEF1C, RBFOX3, ROBO2, RPS6KA2, RYR3, SCHIP1, SHANK2, SLC6A7, SLIT1, SLIT2, SLIT3, SSBP3, STAC, STUM, STXBP5L, SV2B, SYNDIG1, TESC, TMTC1, XKR4, XYLT1, ZFHX3
Column: 41421_2022_506_MOESM3_ESM.xlsx-Macaque_signature_genes-Unnamed_12
Caption: cell types in the human, macaque, and mouse amygdala, respectively (Fig. 1e–g; Supplementary Fig. **S2**)  Supplementary Table S2

Genes (97): ABTB3, ADARB2, ADCY2, ADRA1B, ANO4, ARHGAP28, ARNT2, ASIC2, ASTN2, CALB2, CCNH, CCSER1, CHRM3, CHST15, CLVS1, CNR1, CNTN4, CNTNAP2, CRACD, CSMD1, DAB1, DSCAM, EGFR, ERBB4, FRAS1, FRMD5, GABRB2, GAD1, GALNT13, GALNT14, GALNT17, GALNTL6, GRIA4, GRID2, GRIK1, GRIK2, HS6ST3, IGF1, IQGAP2, KAZN, KCNC2, KCNQ5, KCNT2, KIAA1217, LAMA3, LIMCH1, LRP1B, MAGI1, MCC, MYRIP, MYT1L, NELL1, NETO2, NHS, NPAS3, NR3C2, NRXN1, NRXN3, OPCML, OXR1, PCSK5, PDE1C, PDE3A, PITPNC1, PLPP4, PRKD1, PROX1, PTPRD, RBMS3, RGS12, RGS6, ROBO1, SDK1, SETBP1, SHISA6, SLC24A3, SLC35F3, SOBP, SRRM4, ST8SIA5, SVEP1, SYNPR, TCF4, TENM3, THRB, THSD7A, TNIK, TRPC4, TTC28, UBASH3B, VWC2L, ZBTB16, ZEB2, ZMAT4, ZNF385D, ZNF536, ZNF804A
Column: 41421_2022_506_MOESM3_ESM.xlsx-Macaque_signature_genes-Unnamed_13
Caption: cell types in the human, macaque, and mouse amygdala, respectively (Fig. 1e–g; Supplementary Fig. **S2**)  Supplementary Table S2

Genes (101): AAK1, ADCY2, ANKRD55, BCL11A, CACNA2D3, CACNG3, CCSER1, CDH8, CRACD, CUX2, DAPK1, DGKG, DLG2, DLGAP1, DMD, EEF1AKMT4-ECE2, ELAVL2, EPHA3, EPHA6, FARP1, GAD1, GALNT14, GPC6, GRIA1, GRIK1, GRIK2, GRIK3, GRIN3A, GRIP2, GRK5, GRM1, GRM8, HDAC4, HS3ST5, IQSEC1, KCNB2, KCNIP1, KIAA1217, KIF26B, LHFPL3, LHX6, LRFN5, LRP8, MAGI2, MAN1A1, MARCHF4, MPPED1, MTSS1, NETO2, NHS, NKAIN2, NOS1AP, NRG3, NRXN3, NTRK2, NXPH1, NXPH2, OXR1, PACRG, PAM, PCDH7, PCLO, PDE4D, PIEZO2, PIP5K1B, PITPNC1, PTCHD4, PTPRM, PTPRN2, PTPRT, RASGRF2, RBFOX1, RBMS1, RBMS3, ROBO1, RPS6KA2, SEMA6D, SETBP1, SHISA6, SLC24A3, SMARCA2, SOX6, SPATS2L, SPOCK3, STK32B, SUPT20H, SYNPR, TCF4, TENM1, TIAM1, TMEFF2, TMEM132C, TMEM132D, TOX, TOX2, TRHDE, UNC5D, VAT1L, VAV2, XKR4, XYLT1
Column: 41421_2022_506_MOESM3_ESM.xlsx-Macaque_signature_genes-Unnamed_14
Caption: cell types in the human, macaque, and mouse amygdala, respectively (Fig. 1e–g; Supplementary Fig. **S2**)  Supplementary Table S2

Genes (98): ADCY2, ADCY5, AHI1, ANKFN1, ARHGAP18, ATP8A1, B3GAT2, BCL11A, BEND5, C6, CACNA2D3, CACNB2, CARMIL1, CDIN1, CEMIP, CHST9, CNTNAP5, CUX2, DLG2, DOCK10, EEF1AKMT4-ECE2, EPHA3, EPHA6, EPHB1, ERBB4, EYA2, FHIP1A, FOCAD, FOXP2, GABRG3, GAD2, GALNT7, GALNTL6, GNAL, GNG4, GPHN, GRID2, GRIK3, GRM4, GRM7, GRM8, GULP1, HS6ST2, KCNAB1, KCND2, KCNH5, KCNIP4, KCNJ3, KIRREL1, LAMA3, LMO7, LRRC7, MACROD2, MAML3, MEIS2, NETO1, NKAIN2, NPFFR2, NRXN3, OLFM3, OSBPL8, PATJ, PBX3, PLCB4, PLXDC2, PPP3CA, PRKG1, PTPDC1, PTPRM, RGS9, RIMS2, RUNX1T1, RYR2, SDK2, SEZ6L, SGCZ, SIPA1L1, SLC35F4, SNTG1, SPAG16, SUSD4, SV2C, SYNE1, SYNPR, SYT10, TCERG1L, TENM1, TENM2, TIAM1, TOX, TRHDE, TSHZ1, UNC5D, USP25, VSNL1, VWC2L, ZNF407, ZSWIM6
Column: 41421_2022_506_MOESM3_ESM.xlsx-Macaque_signature_genes-Unnamed_15
Caption: cell types in the human, macaque, and mouse amygdala, respectively (Fig. 1e–g; Supplementary Fig. **S2**)  Supplementary Table S2

Genes (100): ABTB3, ADAMTSL1, ADRA1A, ALK, ATP8A2, ATXN1, CACNA1A, CCSER1, CDH13, CNTNAP4, COL24A1, CPNE8, CRACD, CRTAC1, DENND2B, DLGAP1, DOCK3, DPP10, DPP6, EGFR, ELMO1, EML6, ERBB4, EXT1, FBN2, FBXL7, FGF12, FGF13, FGF14, FSTL5, GABRB2, GAD1, GAD2, GNAL, GRIA4, GRIK1, GRIK2, GRIN2A, GRIN3A, GRIP1, GRIP2, GRM5, HRH1, KAZN, KCNAB1, KCNC2, KIRREL3, MCTP1, MPPED1, MTUS2, MYO16, MYRIP, NAV2, NHS, NOS1, NTNG1, NWD2, NXPH1, NYAP2, PACRG, PAM, PDE4D, PDGFD, PIP5K1B, PKNOX2, PLAC8, PLD5, PPFIBP1, PREX2, PTCHD4, PTPRT, RAB3C, RASGRF2, RBMS3, RIMBP2, RIMS1, ROR1, RPH3A, SH3RF3, SIAH3, SLC2A13, SLC35F1, SLC44A5, SLC6A1, SORCS1, SV2C, SYT1, TACR1, TENM3, THRB, TMEM132B, TOX, TOX2, TTC28, UBASH3B, UNC5D, VWC2, XKR4, ZMAT4, ZNF536
Column: 41421_2022_506_MOESM3_ESM.xlsx-Macaque_signature_genes-Unnamed_16
Caption: cell types in the human, macaque, and mouse amygdala, respectively (Fig. 1e–g; Supplementary Fig. **S2**)  Supplementary Table S2

Genes (97): ACVR2A, ADCY1, AFF3, ARPP21, ATRNL1, BEND5, BRINP3, CACNA1C, CACNA1E, CADPS2, CALN1, CELF2, CELF4, CHRM3, CLSTN2, CNIH3, CSMD1, DOK6, DPP10, DPYD, DYNC1I1, ETV1, FAM135B, FRMD4A, FRMPD4, GABRA5, GAS7, GDA, GPR39, GRIA1, GRIA3, GRIK3, HS3ST4, HS6ST3, IGSF21, KALRN, KCNIP4, KCNK1, KCNMA1, KHDRBS2, KHDRBS3, LARGE1, LDB2, LRFN2, LRRTM4, MCTP1, MEIS3, MTUS2, NALF1, NEGR1, NIN, NKAIN2, NKD2, NOS1AP, NPAS2, NRG3, OPCML, PCSK2, PEX5L, PHACTR1, PLXNA2, POU6F2, PRKAG2, PRKCE, PRSS55, PTPRR, RAP1GAP, RAP1GAP2, RAPGEF5, ROBO2, RYR2, RYR3, SCML4, SDK2, SH3GL2, SHANK2, SLC35F3, SLIT3, SSBP3, ST3GAL1, STUM, STXBP5L, SUSD4, SV2B, TENM2, TENM3, THRB, TLE4, TMEM108, TMEM163, TSHZ3, UNC5C, WSCD2, XKR4, XYLT1, ZFPM2, ZNF385B
Column: 41421_2022_506_MOESM3_ESM.xlsx-Macaque_signature_genes-Unnamed_17
Caption: cell types in the human, macaque, and mouse amygdala, respectively (Fig. 1e–g; Supplementary Fig. **S2**)  Supplementary Table S2

Genes (98): ABTB3, ADARB2, ALK, ANO4, ARHGAP28, ARNT2, ASIC2, ATXN1, BMP6, BMPER, CACNB2, CCDC85A, CCSER1, CHRM3, CHRNA7, CHST11, CHSY3, CLVS1, CNR1, CNTN5, CNTNAP4, CRACD, DAB1, DSCAM, EGFR, ERBB4, EXT1, FBXL7, FGF12, FGF13, FGF14, FSTL5, GABRB2, GABRB3, GABRG3, GAD1, GAD2, GALNT13, GALNTL6, GRIA4, GRID2, GRIK1, GRIK2, GRIN3A, GRIP1, GRM8, HDAC9, IGF1, IL1RAPL2, KAZN, KCNC2, KCNIP1, KCNQ5, KCNT2, KIAA1549L, L3MBTL4, LRRTM3, LUZP2, MAGI1, MCC, MPPED1, MTSS1, MYRIP, MYT1L, NHS, NPAS3, NR3C2, NRXN1, PDE7B, PID1, PIP5K1B, PITPNC1, PRKCA, PTPRO, RAB3C, RBMS3, RELN, REV3L, RGS12, RIMBP2, ROBO1, RPH3A, SDK2, SGK1, SHC3, SLC35F1, SLC6A1, SORCS1, SYNPR, TCF12, TCF4, THRB, TTC28, UBASH3B, ZBTB16, ZNF385D, ZNF536, ZNF804A
Column: 41421_2022_506_MOESM3_ESM.xlsx-Macaque_signature_genes-Unnamed_18
Caption: cell types in the human, macaque, and mouse amygdala, respectively (Fig. 1e–g; Supplementary Fig. **S2**)  Supplementary Table S2

Genes (98): ABLIM2, ABR, ACAP3, AFF3, AGAP1, AGBL1, AK5, ANKRD33B, ARAP1, ARF3, AUTS2, B4GALNT3, BAIAP2, BBS9, BCL11B, CACNA1B, CACNA1C, CACNA1E, CACNA1I, CACNG3, CALN1, CAMK1D, CAMK2A, CCBE1, CDH4, CELF2, CELF4, CHD5, COL25A1, CRTC1, DLGAP2, DNM1, ERC2, GABBR2, GALNT17, GALNT18, GRIA1, GRIK4, HSPA12A, IQSEC1, JPH3, KCND3, KCNMA1, KCNN3, KCNQ2, KIF26B, KSR2, LARGE1, LDLRAD4, LRFN2, LTBP4, MAST1, MATN2, MEGF11, NCOR2, NPTXR, NTM, NTRK3, NXN, OPCML, PDZD2, PGBD5, PLXNA4, PPP2R2C, PRKAG2, PRKAR1B, PTGER3, PTK2B, PTPRN2, PTPRS, RAP1GAP2, RASGEF1A, RBFOX3, RHBDL3, RIMBP2, ROBO2, RTN4RL1, RYR3, SCHIP1, SGSM1, SH3RF3, SHANK2, SHISA9, SLC12A3, SLC8A1, SLIT1, SLIT3, SSBP3, SULF2, SV2B, SYN3, TAFA1, TENM4, THSD7B, TMEM120B, TMEM178B, VSTM2L, ZFHX3
Column: 41421_2022_506_MOESM3_ESM.xlsx-Macaque_signature_genes-Unnamed_19
Caption: cell types in the human, macaque, and mouse amygdala, respectively (Fig. 1e–g; Supplementary Fig. **S2**)  Supplementary Table S2

Genes (100): AAK1, ABTB3, ADAMTSL1, ADCY8, ALK, ANK1, ASTN2, CAMTA1, CCSER1, CDH13, CPLX1, CRACD, CUX2, DLG2, DLGAP1, DOCK11, DPP10, DPP6, EEF1AKMT4-ECE2, EFNA5, ELAVL2, EML6, EPB41L3, ERBB4, EYS, FARP1, FGD5, FRMD5, GAD1, GAD2, GALNT14, GPC6, GRIA1, GRIA4, GRIK3, GRIN3A, GRIP1, GRIP2, GRM5, HCN1, IGF1, KAZN, KCNAB1, KCNC2, KCNIP1, KIAA1217, KLF12, LARGE1, LHX6, LRP1B, LRP8, LUZP2, MPPED1, MYO16, MYO5B, MYRIP, NETO2, NHS, NRXN3, NTRK2, NXPH1, PACRG, PAM, PDE4D, PDZRN3, PIP5K1B, PLXNA4, PTCHD4, PTPRM, RAB3C, RAPGEF4, RASGRF2, RBMS1, RBMS3, RIMBP2, RPH3A, RPS6KA2, SETBP1, SLC24A3, SLC8A3, SORCS1, SOX6, SPATS2L, SRRM4, SVEP1, SYN3, SYNPR, TACR1, TCF4, TENM3, TIAM1, TMEM132C, TOX2, UBASH3B, UNC5D, VAV2, VWC2, XKR4, ZMAT4, ZNF536
Column: 41421_2022_506_MOESM3_ESM.xlsx-Macaque_signature_genes-Unnamed_20
Caption: cell types in the human, macaque, and mouse amygdala, respectively (Fig. 1e–g; Supplementary Fig. **S2**)  Supplementary Table S2

Genes (97): AFF3, AK5, ARPP21, B4GALNT3, BEND5, BRINP1, CACNA1C, CACNG3, CALN1, CAMK1D, CAMK2A, CDH8, CDK14, CELF2, CELF4, CLSTN2, CNIH3, CNTN3, CNTN6, CNTNAP2, CPNE4, CRACDL, CSMD1, CUX2, DGKZ, DLGAP2, DMD, DOK6, DPP10, DSCAM, ENTREP2, FAM135B, FHOD3, FSTL4, GABBR2, GALNT17, GALNT18, GALNT9, GRIA3, HECW1, HTR2C, IQSEC1, KALRN, KCNH7, KCNIP4, KCNMA1, KITLG, LARGE1, LDB2, LDLRAD4, LMO4, LRP1B, MICAL2, MLIP, NALF1, NCAM2, NDST3, NEGR1, NKAIN2, NRG3, NRXN3, OXR1, PDE1A, PEX5L, PGBD5, PHACTR1, PKNOX2, PPP2R2C, PRKAG2, PTPRN2, PTPRR, RAP1GAP2, RAPGEF5, RASGEF1C, RBFOX1, RBFOX3, RGS6, ROBO2, RYR2, SCHIP1, SH3GL2, SHANK2, SLC24A4, SLC6A7, SLIT1, SLIT2, SORBS2, STUM, STXBP5L, SV2B, SYNDIG1, TESC, THRB, TMEFF2, TMEM108, XKR4, XYLT1
Column: 41421_2022_506_MOESM3_ESM.xlsx-Macaque_signature_genes-Unnamed_21
Caption: cell types in the human, macaque, and mouse amygdala, respectively (Fig. 1e–g; Supplementary Fig. **S2**)  Supplementary Table S2

Genes (100): ABTB3, ADARB2, AKAP6, ALCAM, ARHGAP21, ARNT2, ASIC2, ATP8A2, BACH2, C6, CACNA1B, CCNH, CCSER1, CDK14, CHRM3, CLMP, CNR1, CNTNAP4, CRACD, DAB1, DGKB, DPP6, DSCAM, ELL2, ENTREP2, EPS8, ERBB4, FBXL7, FGF14, FREM1, FREM2, FRMD5, GABRG3, GALNTL6, GAS7, GRID2, GRIK1, GRIK2, GRIP1, IGF1, KAZN, KCNC2, KCNIP1, KCNQ3, KCNQ5, KCTD8, KIAA1217, MAML3, MYO16, MYT1L, NECAB1, NETO1, NETO2, NFIB, NHS, NPAS3, NR3C2, NRXN1, NRXN3, NTN4, OSBPL8, PCLO, PDE3A, PDE4D, PHF20L1, PLCB4, PLPPR1, PLXNA4, RAB3C, RBMS3, RGS12, ROBO1, SAMD4A, SCN9A, SEZ6L, SHISA9, SLC35F4, SORCS3, SPOCK1, SRRM4, ST8SIA5, SVEP1, SYN3, SYNPR, SYT1, TBL1XR1, TCF4, TENM3, TNKS, TRPC4, TSPAN5, TTC28, UBASH3B, WLS, ZBTB16, ZDHHC14, ZEB2, ZNF385D, ZNF536, ZNF608
Column: 41421_2022_506_MOESM3_ESM.xlsx-Macaque_signature_genes-Unnamed_22
Caption: cell types in the human, macaque, and mouse amygdala, respectively (Fig. 1e–g; Supplementary Fig. **S2**)  Supplementary Table S2

Genes (96): ABLIM2, ABR, ACAP3, ACTN1, ADGRB1, ADGRL1, ADGRV1, AGAP1, AGBL1, AK5, ANKRD11, ANKRD24, ARAP1, ARF3, ARHGAP6, ATP2B4, B4GALNT3, BAIAP2, CACNA1B, CACNA1C, CACNA1E, CACNG3, CALN1, CAMK1D, CAMK2A, CCBE1, CELF2, CELF4, CHD5, CMIP, CRACDL, CRTC1, DLGAP2, DNM1, DPP7, ERC2, FSTL4, GABBR2, GALNT17, GALNT18, HSPA12A, IQSEC1, JPH3, KALRN, KCNAB2, KCNIP4, KCNMA1, KCNN3, KCNQ2, LDB2, LDLRAD4, LTBP4, MAST1, MAST3, MATN2, MEGF11, MEIS3, NCOR2, NPTXR, NXN, PALM, PDE1A, PDZD2, PGBD5, PHACTR1, PI4KA, PITPNM2, PLD3, PLEC, PPP2R2C, PRKAG2, PRKAR1B, PTK2B, PTPRN2, RAP1GAP2, RBFOX1, RBFOX3, ROBO2, RTN4RL1, RYR2, SCHIP1, SGSM1, SHANK2, SLIT1, SLIT3, SRRM3, STXBP5L, SV2B, SYN3, SYT5, TAFA1, TMEM120B, UNC13A, VPS53, VSTM2L, ZNF429
Column: 41421_2022_506_MOESM3_ESM.xlsx-Macaque_signature_genes-Unnamed_23
Caption: cell types in the human, macaque, and mouse amygdala, respectively (Fig. 1e–g; Supplementary Fig. **S2**)  Supplementary Table S2

Genes (99): ABLIM1, ADCY8, ANGPT2, ANK1, ATP8A2, CCSER1, CDH13, CDH4, CNTNAP4, COL19A1, CORO2B, CRACD, CRTAC1, CUX2, DLGAP1, EDIL3, EEF1AKMT4-ECE2, EFNA5, EGFR, ELAVL2, EML6, ENOX1, EPB41L3, ERBB4, FRMD4A, FRMPD4, GABRG3, GAD1, GAD2, GALNT14, GPC6, GRIA4, GRIP1, GRIP2, GRM5, GULP1, IL1RAPL1, IL1RAPL2, INPP4B, IQSEC1, KAZN, KCNC2, KIRREL3, KLF12, LARGE1, LGI1, MDGA2, METAP1D, MTUS2, MYRIP, NAV2, NHS, NRCAM, NRXN3, NTRK2, NUCLEOLIN, NWD2, NXPH1, PCDH15, PDE3A, PDZRN3, PELI2, PIP5K1B, PLD5, PRKCA, PRKCE, PRKD1, PTPRG, RASAL2, RASGRF2, RBMS3, ROBO1, ROR1, SHISA6, SIAH3, SLC24A2, SLC24A3, SLC35F3, SLC35F4, SLC4A10, SLC6A1, SNTG2, SOX6, SRGAP2, SRRM4, ST18, STARD13, SYNPR, SYT1, TCF4, TEAD1, TENM3, THSD7A, TIAM1, TIAM2, TNS1, VWC2, ZMAT4, ZNF536
Column: 41421_2022_506_MOESM3_ESM.xlsx-Macaque_signature_genes-Unnamed_24
Caption: cell types in the human, macaque, and mouse amygdala, respectively (Fig. 1e–g; Supplementary Fig. **S2**)  Supplementary Table S2

Genes (97): ABCC4, ABR, AKAP13, AOAH, AP1B1, APBB1IP, ARHGAP15, ARHGAP22, ARRB1, ASTN2, BLNK, BNC2, CAPZB, CD4, CHD7, CMIP, CMKLR1, CSF1R, CYFIP1, CYRIB, DIP2B, DOCK10, DOCK2, DOCK4, DOCK8, ELMO1, ENTPD1, ETV6, FAM149A, FCHSD2, FLI1, FMNL3, FOXN3, FRMD4B, FYB1, GAB2, GPR39, HS3ST4, IKZF1, INPP5D, IPCEF1, ITGB5, ITPR2, KCNQ3, LDLRAD4, LHFPL2, LRMDA, LYN, MAML3, MBNL1, MED13L, MEF2A, MEF2C, MERTK, MTSS1, MYO1F, NAV3, NCKAP5, P2RY12, PALD1, PICALM, PIK3R5, PLCG2, PLD1, PLXDC2, PREX1, PTPRJ, PZP, QKI, RBM47, RCSD1, RGS10, RUNX1, SCML4, SFMBT2, SH2B3, SH3RF3, SLC8A1, SLC9A9, SLCO2B1, SNX29, SORL1, SRGAP2, SSH2, ST6GALNAC3, SYK, TBXAS1, TGFB1, TMCC3, TNFRSF1B, TNS3, VAV3, VPS13C, VWF, ZEB2, ZFHX3, ZSWIM6
Column: 41421_2022_506_MOESM3_ESM.xlsx-Macaque_signature_genes-Unnamed_25
Caption: cell types in the human, macaque, and mouse amygdala, respectively (Fig. 1e–g; Supplementary Fig. **S2**)  Supplementary Table S2

Genes (98): ABTB3, ADARB2, ANO4, ARHGAP18, ARHGAP28, ARNT2, AUTS2, CALB2, CCSER1, CDH18, CHRNA7, CHST11, CHSY3, CLVS1, CNR1, CNTN5, CNTNAP2, COL26A1, CRACD, CSMD1, DACH2, EPHA7, ERBB4, FGF12, FNBP1L, FRMD5, FRMPD4, FSTL5, GABRB3, GAD1, GALNT13, GALNTL6, GPHN, GRID2, GRIK1, GRIK2, GRIP1, GRM7, HS6ST3, KAZN, KCNC2, KCNT2, KIAA1549L, L3MBTL4, LRP1B, LUZP2, MTSS1, MYT1L, NBEA, NETO2, NHS, NRG3, NRXN1, NRXN3, PAK3, PARM1, PDE3A, PDE4D, PITPNC1, PLD5, PLPP4, PLPPR1, POLR3H, PRKCA, PROX1, PRSS55, RAB3C, RERG, RGS12, RIPOR2, ROBO1, SDK1, SDK2, SH3RF3, SHISA6, SLC24A3, SLC44A5, SMARCA2, SNTG1, SOBP, SORCS1, SPOCK3, STARD13, SVEP1, SYNPR, TCF4, TENM3, THRB, THSD7A, THSD7B, TTC28, UBASH3B, VAV2, ZBTB16, ZNF385D, ZNF536, ZNF608, ZNF804A
Column: 41421_2022_506_MOESM3_ESM.xlsx-Macaque_signature_genes-Unnamed_26
Caption: cell types in the human, macaque, and mouse amygdala, respectively (Fig. 1e–g; Supplementary Fig. **S2**)  Supplementary Table S2

Genes (99): ABTB3, ADCY8, ADGRB3, AJAP1, ALK, ANK1, ANKS1B, ANO1, ANO4, ASTN2, AUTS2, C6, CACNA1A, CACNA1D, CACNG2, CDH4, CNTN4, CNTN5, CNTNAP2, CNTNAP4, CNTNAP5, CRACD, CSMD2, DAB1, DGKB, DLG2, DLGAP1, DLGAP2, DLGAP4, DNER, DPP10, EPHA3, EPHA6, ERBB4, EYS, FAM184B, FGF13, FRMPD4, FSTL5, GABRG3, GALNT14, GALNTL6, GRIA1, GRIA4, GRIP1, GRM5, HCN1, HS3ST4, HS6ST3, IL1RAPL2, IQSEC3, KCNAB1, KCNC1, KCNC2, KCNH1, KCNIP1, KIF26B, KLF12, LHX6, LRP8, MDGA2, MEF2C, MTUS2, MYO16, NHS, NXPH1, NYAP2, PCLO, PDE4D, PDZRN3, PLCE1, PLXNA4, PTCHD4, RAB3C, RASGRF2, RORA, RUNX2, RYR1, SDK1, SEPTIN11, SFMBT2, SLC6A1, SNTG2, SRGAP1, SRRM4, STXBP6, TENM1, THSD7A, TMEM132C, TOX, TRPS1, UBASH3B, UNC5B, UNC5D, VAV2, VWC2, ZNF385D, ZNF536, ZNF804B
Column: 41421_2022_506_MOESM3_ESM.xlsx-Macaque_signature_genes-Unnamed_27
Caption: cell types in the human, macaque, and mouse amygdala, respectively (Fig. 1e–g; Supplementary Fig. **S2**)  Supplementary Table S2

Genes (99): ACTN1, ADCY1, ADCY8, AGBL1, AMPH, APBA1, ARHGAP26, ATP2B4, ATRNL1, CACNA1C, CACNA1E, CACNA2D1, CADM2, CAMK2A, CCBE1, CDH13, CDH22, CELF2, CFAP92, CHST8, CMTM8, CRYM, CSMD1, CSMD2, DAB1, DCLK1, DGKG, DLGAP2, DNAH9, DPYD, DTNB, ESR1, EXOC2, FAM135B, FAM78B, FGF14, FHOD3, FRMD4A, GLIS3, GLRA3, GREB1, GRIN2B, HS6ST2, HS6ST3, HSPA12A, HTR4, KALRN, KCND3, KCNJ6, KCNK1, KCNMA1, KCNN3, KIAA2012, LAMA3, LINGO1, MAML3, MARCHF1, MEGF11, MYH9, NALF1, NCALD, NEDD4L, NEGR1, NPTX1, NPTXR, NTRK3, NWD2, OTOF, PCNX2, PCSK2, PDE1B, PPM1E, PTK2B, PTPRN2, RBFOX1, RFX3, RTN1, RYR2, RYR3, SCHIP1, SLC35F3, SLIT3, SMAD3, SORBS2, SPOCK1, ST6GALNAC5, SUSD4, TAFA1, TCERG1L, TENM2, TMEM132D, TMEM178B, TMOD1, TRPM3, UNC5C, WSCD2, ZNF319, ZNF423, ZNF831
Column: 41421_2022_506_MOESM3_ESM.xlsx-Macaque_signature_genes-Unnamed_28
Caption: cell types in the human, macaque, and mouse amygdala, respectively (Fig. 1e–g; Supplementary Fig. **S2**)  Supplementary Table S2

Genes (99): ADAMTSL1, ADCY2, ADGRL3, ANKFN1, ANKS1B, ANO4, ARHGAP18, AUTS2, B3GAT2, BCL11A, BRINP3, CACNA2D3, CADM2, CAMKMT, CELF4, CHRM3, CNTN3, CNTNAP5, CPNE8, CUX1, DLG2, ELL2, ELMO1, ENOX1, EPHA3, EPHA6, EPHB1, ERBB4, EYA2, FGF13, FGF14, FOXP2, GABRB2, GABRG1, GABRG3, GAD2, GALNTL6, GNAL, GNG4, GRIK3, GRM4, GRM5, GRM8, HDAC9, HS6ST2, KCNAB1, KCNB2, KCNH5, KCNIP4, KCNJ6, KHDRBS3, KIAA1217, LRRC7, LRRTM3, MAML3, MEIS1, MEIS2, NALF1, NHS, NKAIN2, NLGN1, NPFFR2, NRP2, NRSN1, NRXN3, PBX3, PCDH15, PDE1C, PLCB4, PLCL1, PLD5, PLXDC2, PPM1E, PPP3CA, RASGRP1, RIMS2, RUNX1T1, SDK2, SEMA5B, SHISA6, SIPA1L1, SLC35F1, SLC35F4, SORCS1, SORCS2, SSBP2, ST8SIA6, SUSD4, SV2C, SYNE1, SYNPR, TENM1, TIAM1, TMEM132D, TSHZ1, UNC5D, VSNL1, WSCD2, ZNF804B
Column: 41421_2022_506_MOESM3_ESM.xlsx-Macaque_signature_genes-Unnamed_29
Caption: cell types in the human, macaque, and mouse amygdala, respectively (Fig. 1e–g; Supplementary Fig. **S2**)  Supplementary Table S2

Genes (100): ADCY5, ANKS1B, ANO3, ARHGAP10, ATP2B1, ATP2B2, ATP8A1, CA12, CACNA2D3, CACNB2, CACNB4, CAMK4, CCDC88C, COCH, DACH1, DAPK1, DGKB, DGKH, DGKI, DIAPH2, EML1, ENTPD3, EPB41, EPHB1, FAR2, FAT3, FGF14, FOXP1, FRAS1, GNAL, GNG7, GPC5, GPR158, GPRIN3, GRID2, GRM8, GUCY1A2, HTR4, INPP5A, ITPR1, JAKMIP1, KANK4, KCND2, KCNH4, KCNQ5, LDLRAD4, LRMDA, LRRC7, MACROD2, MAPK4, MEIS2, MME, NDRG4, NGEF, OSBPL8, PCP4, PCSK6, PDE10A, PDE1B, PDE7B, PDZD2, PHACTR1, PLCB1, PLEKHA5, PPP1R1B, PPP1R9A, PPP3CA, PRKCB, PRKCH, RALYL, RARB, RBFOX1, RBM20, RCAN2, RERG, RGS9, RIC8B, RYR2, RYR3, SGCZ, SGK1, SIK3, SIPA1L1, SLC24A2, SLC35F3, SLC9A7, SMAD3, SMOC2, SMYD3, SNTG2, SPOCK3, SRGAP1, STRIP2, STXBP5L, SV2C, TANC2, TLE4, UST, VWF, ZNF385D
Column: 41421_2022_506_MOESM3_ESM.xlsx-Macaque_signature_genes-Unnamed_30
Caption: cell types in the human, macaque, and mouse amygdala, respectively (Fig. 1e–g; Supplementary Fig. **S2**)  Supplementary Table S2

Genes (96): ADCY5, AHI1, ANK2, ATP2B4, BCL11A, BEND5, BRINP3, C6, CACNA1G, CACNA2D2, CACNA2D3, CARMIL1, CFAP221, CNTNAP5, CPNE8, CTNNA2, CUX1, DKK3, DRC11, DSCAM, EEF1AKMT4-ECE2, ELMO1, EPB41L1, EPHB1, GABRG3, GAD2, GALNT10, GALNT13, GDA, GNAL, GPHN, GRB10, GRID2, GRIK4, GRIP2, GRK5, GRM7, HS3ST4, IQSEC3, KALRN, KCNAB1, KIAA1217, KLF12, KLHL1, MAML3, MAP2, MEIS2, MEST, N4BP2L1, NALCN, NEK10, NGEF, NHS, NOVA1, NRG4, NSG2, PACRG, PALM2AKAP2, PDE7B, PEG3, PINX1, PLPPR1, PLXDC2, PTCHD1, PTPRF, RASGRF1, RBM20, RBMS3, RERG, RHOXF1, RIMS2, RUNX1T1, SCN5A, SEZ6L, SGCZ, SLC24A3, SLC8A3, SLC9A7, SNTG1, SORCS1, SORCS3, SUSD1, SUSD4, SYT1, TENM1, TENM3, THSD7B, TMEM178B, TNRC6A, UNC5D, UTRN, VAT1L, ZFHX3, ZNF385D, ZNF618, ZNF804A
Column: 41421_2022_506_MOESM3_ESM.xlsx-Macaque_signature_genes-Unnamed_31
Caption: cell types in the human, macaque, and mouse amygdala, respectively (Fig. 1e–g; Supplementary Fig. **S2**)  Supplementary Table S2

Paper: PMC9929086 (part 3 of 11)
